Source: Rummagene, which extracts columns of genes from supplementary tables. Genes are given as human symbols even where the study used another organism, and not in the table's order.

Genes (11): CD4, SLC25A5, F5, F9, F10, F3, F8, CD1A, ATP5PF, F7, F2
Column: MEC-35-e70527-s001.docx-1-Sample_ID

Paper: PMC13548066
